Paper: PMC10002422
Gene lists read by software from the paper's tables and supplementary files (Rummagene). Names were converted to human gene symbols, whatever the organism studied; row order is not kept.

Column: ijms-24-04277.nxml--Peptide_Name
Genes (6): BPTF, LYZ, NCAM1, PRNP, TGFB1, TTR
